Source: Rummagene, which extracts columns of genes from supplementary tables. Genes are given as human symbols even where the study used another organism, and not in the table's order.

Genes (5): FLT3LG MB RGN TDO2 TF
Column: TSWJ2014-723092.nxml--Grass_name; TSWJ2014-723092.nxml--Compost
Caption: according to the EN 15105 standard test method. The summarized results are shown in **Table 3**  Biochemical components, humic to fulvic acids ratio, and water-soluble alkali contents of compostsRRCTFTOMBMCFPFBFL

Paper: PMC4102093
